Paper: PMC10185339
Gene lists read by software from the paper's tables and supplementary files (Rummagene). Names were converted to human gene symbols, whatever the organism studied; row order is not kept.

Column: elife-74913-supp1.xlsx-Supplementary_File_1C-Supplementary_File_1C_Antibody_panel_used_for_phenotyping_cDC2_populations_in_uveitis_patients
Caption: by the BD FACSAria III sorter after incubation with a panel of surface antibodies (**Supplementary file 1A**)  Supplementary tables.(A) Antibody panel used for sorting peripheral blood mononuclear cells. (B) Antibody panel used for determination of CD1c+ DC purity after MACS isolation. (C) Antibody panel used for phenotyping cDC2 populations in uveitis patients. (D) Overview of stimuli used for CD1c+ DC stimulations in Figure 3C. (E) Luminex analysis supernatant of LTA-stimulated CD1c+ DC sorted fraction (protein levels are in pg/mL). (F) Sequences of primers used for RT-qPCR. (G) Results from differential expression analysis and co-expression network analysis in cohort I. (H) Results from differential expression analysis and co-expression network analysis in cohort II. (I) 147 replicated co-expressed genes for cohort 1 and cohort 2
Genes (9): CCR2, CD14, CD163, CD180, CD19, CD36, CD5, CX3CR1, NCAM1

Column: elife-74913-supp1.xlsx-Supplementary_File_1I-Supplementary_File_1I_147_replicated_co-expressed_genes_for_cohort_1_and_cohort_2
Genes (144): ABCC5, AMZ2, APBB1IP, ARHGEF2, ARID5A, ASH2L, ATF4, ATG4C, BCL7A, BRD8, CAMK1D, CBX4, CCDC28A, CCR2, CCR5, CCT2, CD180, CD200R1, CD36, CEMIP2, CPSF2, CREM, CRTC2, CSGALNACT2, CX3CR1, CYBB, DAB2, DAZAP2, DCAF12, DHX57, DNAJB6, DTD2, DUSP7, EXOC1, EXOC6, FAM53C, FGL2, FZD1, GAPT, GCA, GIMAP2, GNA12, GNAS, H3-3B, HERPUD2, HMGN1, HNRNPA1, HNRNPDL, HNRNPF, ID3, IFI16, IFT52, IGSF6, IRF8, JDP2, KANSL2, KCNQ1, KIDINS220, KLHL21, KRCC1, LGALS3BP, LOC102724428, LPXN, LRRC8D, MEF2D, MIDEAS, MKNK2, MPEG1, MYLIP, NASP, NFKB1, NGDN, NHERF1, NPEPPS, NR1D2, NUP43, OGFRL1, OSBPL11, PAFAH1B2, PATZ1, PDE4D, PELI1, POLR1C, POLR1F, PPARD, PPTC7, PSMB4, PTP4A1, RAD51D, RALGDS, RBBP7, RBM15, RBM17, RBSN, REM2, RGS18, RNF168, RNF4, RNPS1, RPAP2, RPF1, RPP30, RUNX3, SAMD9, SCIMP, SEC23IP, SH3BP5, SH3TC1, SLC20A1, SLC25A20, SLC2A1, SLC7A5, SNX20, SPATA2, SPG11, SRP54, SRSF2, SSBP1, STK38L, SUCLG2, TEP1, TERF2, TEX261, THEMIS2, THRAP3, TIPE2, TLE4, TLR5, TLR6, TLR7, TLR8, TMEM229B, TMT1A, TNFRSF1A, TRAF6, TRAFD1, TSNAX, UBC, USP3, VMP1, WHAMM, YJU2, ZNF326, ZNF639

Column: elife-74913-supp1.xlsx-Supplementary_File_1I-Unnamed_5; elife-74913-supp1.xlsx-Supplementary_File_1I-Unnamed_19
Genes (143): ABCC5, AMZ2, APBB1IP, ARHGEF2, ARID5A, ASH2L, ATF4, ATG4C, BCL7A, BRD8, CAMK1D, CBX4, CCDC28A, CCR2, CCR5, CCT2, CD180, CD200R1, CD36, CEMIP2, CPSF2, CREM, CRTC2, CSGALNACT2, CX3CR1, CYBB, DAB2, DAZAP2, DCAF12, DHX57, DNAJB6, DTD2, DUSP7, EXOC1, EXOC6, FAM53C, FGL2, FZD1, GAPT, GCA, GIMAP2, GNA12, GNAS, H3-3B, HERPUD2, HMGN1, HNRNPA1, HNRNPDL, HNRNPF, ID3, IFI16, IFT52, IGSF6, IRF8, JDP2, KANSL2, KCNQ1, KIDINS220, KLHL21, KRCC1, LGALS3BP, LPXN, LRRC8D, MEF2D, MIDEAS, MKNK2, MPEG1, MYLIP, NASP, NFKB1, NGDN, NHERF1, NPEPPS, NR1D2, NUP43, OGFRL1, OSBPL11, PAFAH1B2, PATZ1, PDE4D, PELI1, POLR1C, POLR1F, PPARD, PPTC7, PSMB4, PTP4A1, RAD51D, RALGDS, RBBP7, RBM15, RBM17, RBSN, REM2, RGS18, RNF168, RNF4, RNPS1, RPAP2, RPF1, RPP30, RUNX3, SAMD9, SCIMP, SEC23IP, SH3BP5, SH3TC1, SLC20A1, SLC25A20, SLC2A1, SLC7A5, SNX20, SPATA2, SPG11, SRP54, SRSF2, SSBP1, STK38L, SUCLG2, TEP1, TERF2, TEX261, THEMIS2, THRAP3, TIPE2, TLE4, TLR5, TLR6, TLR7, TLR8, TMEM229B, TMT1A, TNFRSF1A, TRAF6, TRAFD1, TSNAX, UBC, USP3, VMP1, WHAMM, YJU2, ZNF326, ZNF639
